Paper: PMC11671526
Source: Rummagene, which extracts columns of genes from supplementary tables. Genes are given as human symbols even where the study used another organism, and not in the table's order.

Column: Table6.xlsx-BCP_DEGs_overlap_LIHC-Supplementary_Table_S6_Inversely_expressed_DEGs_between_the_RNA-seq_dataset_of_BCP-treated_HepG2_cells_and_the_TCGA-LIHC_dataset
Genes (95): ADGRG6, ADORA2A, ADRA2C, ALPL, ALYREF, ANK1, ANKFN1, ARTN, B3GNT4, BICDL1, BOC, BOLA2B, C4B, CA5B, CACNA1E, CAMK2N2, CCDC86, CCL26, CHST6, CLIP2, CPAMD8, CPS1, CSF1R, CYP26B1, DPF1, EN2, ENPP1, FAAH2, FAH, FAM222A, FBXL22, FBXO27, FBXO44, FRMD3, FUT3, GBP2, GNAZ, GPD1, H1-2, H2BC11, H2BC12, H3C6, H4C8, HPD, HPDL, ISYNA1, KCNH3, KHDC1, LYSMD4, MAFA, MAGEB17, MAMDC2, MAP1A, MAP7, MNX1, MYB, MYEOV, NES, NR4A1, NR4A3, NR6A1, P4HA3, PAQR5, PDE7B, PDK4, PGF, PI3, PLD1, PPP1R15A, RAPGEF3, RASD2, RETREG1, RHBDL3, RHOB, RSPO3, S100A3, SCIN, SELENOP, SEMA5A, SHC3, SLC4A11, SORBS1, SORBS2, SP6, STXBP6, SYN3, TCIM, TMEM120B, TMEM158, TNFSF15, TRABD2B, TRNP1, VAMP1, ZNF284, ZNF341

Column: Table5.xlsx-BCP_vs_control_DEGs-Supplementary_Table_S5_DEGs_determined_by_RNA-seq_analysis_of_BCP-treated_HepG2_cells
Genes (427): ABCA4, ABHD16B, ABLIM2, ACCS, ACKR3, ACYP2, ADAT3, ADGRD1, ADGRE1, ADGRG6, ADORA1, ADORA2A, ADRA2C, AGT, AKR1B1, AKR1C1, ALDH1L2, ALOX12B, ALOXE3, ALPI, ALPL, ALYREF, AMPD2, ANK1, ANK2, ANKFN1, ANKRD63, ANO2, ANO9, AOX1, APOBEC3C, ARHGAP25, ARRB1, ARTN, ATP11C, ATP9A, AXIN2, B3GNT4, B4GALNT4, BACE2, BEST1, BICDL1, BIRC7, BIVM-ERCC5, BLCAP, BMP2, BOC, BOLA2B, BORCS8-MEF2B, BUB1B-PAK6, C11orf86, C14orf132, C15orf62, C1orf198, C1orf216, C3orf80, C4B, C4orf50, CA5B, CACNA1D, CACNA1E, CAMK2N2, CARD6, CARMIL2, CCDC24, CCDC86, CCL2, CCL26, CCL5, CDC25C, CELF2, CENPE, CERS4, CHST2, CHST6, CILP2, CKAP2L, CLDN2, CLEC7A, CLGN, CLIP2, CLK1, CLTCL1, COL1A1, COL4A1, COL7A1, COL9A2, CPAMD8, CPM, CPS1, CRABP2, CREB3L4, CREG2, CRELD1, CRYBG1, CSF1R, CSRP2, CTNNBIP1, CYP11A1, CYP1A1, CYP24A1, CYP26B1, CYP39A1, CYP3A5, CYP3A7, D2HGDH, DAAM1, DDIT3, DDR2, DENND2D, DEPDC1, DEPTOR, DGKD, DLG2, DNER, DOCK4, DOK7, DPF1, DRC9, DUSP18, EFNB2, EGLN3, EHF, ELOVL6, EN2, ENPP1, EPHA7, EPHX1, ERVV-2, ETNPPL, EVA1A, F2RL1, FAAH2, FAH, FAM13C, FAM167B, FAM222A, FAR2, FBXL22, FBXO2, FBXO27, FBXO44, FDXACB1, FES, FGF11, FGF12, FGFBP1, FHIT, FICD, FRMD3, FUT3, FZD4, GALNT13, GALNTL6, GBP2, GBP4, GIPR, GJB5, GJD3, GLIS3, GNAZ, GOLGA6L10, GPD1, GPER1, GPNMB, GPR158, GPR3, GRIP2, GSDME, H1-2, H2AC18, H2AC6, H2BC11, H2BC12, H2BC21, H2BC5, H3C14, H3C15, H3C6, H4C8, HBA1, HHLA2, HIC1, HID1, HJURP, HK1, HMG20B, HMMR, HPD, HPDL, HPGD, HSPA5, IFI35, IFIT1, IFIT2, IFITM1, IL34, IL7R, IMMP2L, IQGAP3, ISYNA1, ITPR1, JMJD7-PLA2G4B, KCNH3, KCNJ18, KCNK3, KCP, KHDC1, KIAA1614, KLHDC7B, KLRG1, KRT34, LCK, LFNG, LHFPL2, LIMS3, LIPH, LOC102724197, LOC102724200, LRRC56, LRRK1, LRRK2, LYSMD4, MAB21L4, MAFA, MAGEB17, MALL, MAMDC2, MAP1A, MAP7, MAST4, MCTP2, MEF2B, MFSD12, MMP17, MMP24, MNX1, MORN4, MRPS6, MTUS2, MVB12B, MXD4, MXRA8, MYB, MYEOV, MYH14, MYH15, MYLK3, MYO18A, MYPN, MYT1L, MYZAP, NCF2, NDC80, NEBL, NECAB2, NEIL3, NEK11, NES, NEXN, NFE2, NKD1, NKD2, NOG, NOXO1, NPHS1, NPIPA3, NPIPB8, NPY4R, NR4A1, NR4A3, NR5A2, NR6A1, NYAP1, OASL, ODAD2, P4HA3, PADI1, PAK6, PALM3, PAN2, PAPLN, PAPPA, PAQR5, PARP10, PCSK1, PDE7B, PDK1, PDK4, PDZK1IP1, PERM1, PGF, PGGHG, PI3, PID1, PLCD4, PLCH1, PLD1, PLEKHF1, PLEKHG1, PLEKHN1, PNPLA6, POU2F3, PPP1R15A, PRDM12, PRICKLE2, PRIMPOL, PRKCZ, PROB1, PRRG4, PRSS56, PSD4, PTGS1, PTP4A3, PTPRR, PXDN, RAB17, RAB43, RAET1E, RAET1L, RAPGEF3, RARRES2, RASD2, RASL11A, RASSF5, RETREG1, RHBDL3, RHOB, RHOBTB1, RILPL2, RNASE4, RNF182, RNF208, RSPO3, RUMY1, RUMY3, RUNDC3B, S100A3, S100A4, S1PR1, SCIN, SDCCAG8, SEL1L, SELENOP, SEMA5A, SH2D5, SHC3, SIK2, SLC12A3, SLC16A6, SLC25A41, SLC4A11, SLC52A3, SLC5A3, SLC6A12, SLC6A16, SLC9B2, SLCO4A1, SLFN5, SLPI, SMC1B, SMPDL3A, SNED1, SNTB1, SORBS1, SORBS2, SP6, SPAG16, SPMIP4, SPRY4, ST3GAL5, ST6GALNAC6, STAC, STARD10, STXBP6, SULT1A4, SV2B, SYN3, SYTL4, TAGLN, TBC1D17, TBC1D2, TCF7, TCIM, TCN1, TEK, TEKTIP1, TESPA1, TEX9, TGFA, TGFB3, THRB, TIMP3, TLN2, TLR4, TM4SF1, TMEM120B, TMEM121, TMEM158, TMEM17, TMEM213, TMIE, TMPPE, TMT1A, TNFRSF14, TNFSF15, TNXB, TOX, TPBG, TRABD2B, TRNP1, TSHZ2, TSPAN18, TTC21A, TYW1B, USH1C, VAMP1, VEPH1, VSIR, WASF3, WDR86, XYLT1, ZNF165, ZNF284, ZNF341, ZNF365, ZRANB3

Column: Table7.xlsx-Survival_analysis-Supplementary_Table_S7_The_DEGs_in_BCP-treated_HepG2_cells_with_significant_association_with_the_prognoses_of_the_patients_in_TCGA-LIHC_dataset
Genes (26): ALYREF, ARTN, B3GNT4, BOC, CACNA1E, CHST6, CPS1, CYP26B1, DPF1, FAAH2, GNAZ, HPDL, LYSMD4, MYB, NR6A1, PAQR5, PDK4, PGF, RAPGEF3, RHOB, SCIN, SORBS2, TMEM120B, TRNP1, ZNF284, ZNF341
